Paper: PMC6321219
Gene lists read by software from the paper's tables and supplementary files (Rummagene). Names were converted to human gene symbols, whatever the organism studied; row order is not kept.

Column: ijms-19-04007.nxml--Histone_Deacetylases_HDAC_Classification
Caption: The HDAC superfamily encodes 11 proteins with a highly conserved deacetylase domain (**Table 1**)  Summary of HDAC ClassificationsClass I.HDAC1HDAC2HDAC3HDAC8Class IIa.HDAC4HDAC5HDAC7HDAC9Class IIb.HDAC6HDAC10Class IV.HDAC11
Genes (11): HDAC1, HDAC10, HDAC11, HDAC2, HDAC3, HDAC4, HDAC5, HDAC6, HDAC7, HDAC8, HDAC9
